Paper: PMC12344103
Source: Rummagene, which extracts columns of genes from supplementary tables. Genes are given as human symbols even where the study used another organism, and not in the table's order.

Column: pcaf038.nxml-Table_1-Unnamed_5
Genes (6): AFG3L2, PARL, CLPP, YME1L1, PITRM1, OMA1
